Paper: PMC13107750
Gene lists read by software from the paper's tables and supplementary files (Rummagene). Names were converted to human gene symbols, whatever the organism studied; row order is not kept.

Column: 13046_2026_3689_MOESM2_ESM.xlsx-Sheet1-Symbol
Genes (1834): CXCL5 IQGAP1 IGF2R CREG2 PITPNC1 MEGF9 RNF13 ARHGAP27 SLC35D3 COLEC12 PDLIM7 SNX21 DDX60L TGFBR3 TMTC1 CNTNAP2 NDST4 OAS2 CD226 CLEC4C GAS2L3 FLT1 PDE4A PDE4B ICAM1 CD300LB FLOT1 SLC41A2 IRAK2 ITK LRP1 SMARCD3 LTF NRG1 SIRPD KYNU CCL8 LTA4H KCNA3 SAMHD1 WFS1 SBF2 TAGAP SGCZ CXCR1 ADAMTS5 ABCA1 TPST1 ACP3 SFRP1 PITPNM1 CLEC4E NAP1L3 TYROBP PPP4R4 FCRLB EAF1 CAPN3 A3GALT2 CD52 CYP1B1 TPRG1 MUCL1 RIC3 ADISSP OR6N2 NES GGT1 C19orf38 NFKBIZ ST3GAL5 DPEP3 ANXA2 LYN INHBA GNS HPCAL4 FASLG CA4 HRC LYPD4 EPHX3 QPCT CREB5 NFAM1 NPTN DGAT2 TNFAIP3 ENC1 AGT AQP10 RAMP3 CD8A PRLR SLC25A37 FNIP2 POTEF HP C1QA HTRA1 GABRA4 MAL NEDD4L COL6A3 IL1A PRICKLE2 PLCL2 ADM LILRA2 ANKRD34B SH2D4B CLEC4D SRGAP2C SNN RYR2 BTBD19 ARMH2 TIMP3 ARSI ZDHHC18 DPYD LIN28B PECR CRIP1 SLC26A11 GPRC5A DES TBX20 KIR2DL4 LCE5A RND3 C1QTNF1 C3orf70 RCVRN CXCL11 CHCHD10 AOC3 EHBP1L1 GFRA2 CHMP4B NFATC4 TGFBI LONRF3 HIC1 ZFP36L1 SHISA4 NFIB RGS2 ATP2C2 EPPK1 G0S2 VASP S100A12 ERICH2 BDKRB2 CD36 LMTK1 GPRIN3 IFNG CEACAM5 SPOCK1 KAZALD1 CHST15 SAMSN1 CXCL10 HLA-DQA2 TYMP VAV2 IL10RA HHIPL1 PPARGC1A VEGFC SNX18 IL18R1 DAPP1 LSP1 TKTL1 GPCPD1 CAMP DLGAP2 MFAP5 ANGPT4 PGAP4 ADAP2 SFN SPINK1 TMEM176A CSF2 SOCS3 CLEC4G HLA-F SGSH TMCC3 ZFP36 IL1RN SNX9 NRN1 ZCCHC24 FRAT1 SKAP1 CRTAM ZDBF2 SULF2 JDP2 RAB20 MAP2K1 ITPRIP BEST1 EHD4 SEC14L1 ZNF467 NAGA SIGLEC9 TNFAIP2 LDLRAD3 NPL CNTNAP3 CD40 PLK3 ZNF483 SLC7A7 OLFM4 PIK3IP1 CXCL12 TMEM89 XKR7 TNFRSF8 FXYD6 SLC51A CCL3 CASP5 BASP1 DCN SOSTDC1 PECAM1 ELAVL4 RNASE1 C5AR2 FOLR3 DAPK2 SLC22A3 IL10RB NRP1 THBS1 ADORA3 SLFN5 H1-0 DKK3 IL22RA2 ZNF703 LIMK2 EGR3 LILRA4 SEMA3C HEY2 APOA2 SPTB RCBTB2 UNC119 PDK4 TLR8 EVI2B CD101 IL36R CAPN2 NIBAN3 FCGRT TUB CAMK1 XCL1 CD1E GZMK RIPOR2 SORCS2 MT1G GADD45G DHRS9 P2RX7 GPR155 CARD14 CCIN LGALSL TMEM88 SYN1 GPNMB PUDP MECOM PAK1 TNFSF15 CYRIA TSPAN18 PAQR9 SLAMF1 FRAT2 CDC42EP4 TCN2 LIPN ARHGAP29 MARCO RNF141 TIMP1 MXD3 CPM LRRC25 TSPAN14 ITGAL RMDN2 PI4K2A FBN2 VENTX PNPLA1 AOAH ARG1 JAZF1 MXD1 GPR15 SSH2 MSR1 PIP4P2 CCRL2 GIMAP4 C3AR1 JAML SLC8A1 PLA2G2D MMP8 EIF4E3 ODAD3 KIAA0513 STS LILRB1 BIRC7 TGM3 PAG1 C10orf105 HLA-B ATXN1 TMEM176B HRH2 BMAL1 GPR137B CDC42EP5 SNX7 MICAL2 TMEM54 ST6GALNAC3 AP3B2 PRRX2 FOXO1 IDO1 MFSD2A PLPPR2 CYP19A1 CLEC10A MMP1 KCNMA1 CYP26B1 SMCO4 ST6GAL2 PKP2 SLC47A1 SLC12A3 IFITM3 SCO2 SERTAD3 ZFP92 PEAK3 IFI30 MYO7A HMCN1 CEACAM3 ASAH1 TDRD1 SNX25 APOBEC3A PTPRE PLAUR S100A3 CDKN2D SIPA1L1 ALOX5 FGD2 NRP2 IFNGR1 APCDD1 IL17RA BCL3 ALOX15 ZBP1 FCN2 IRS2 MFAP3L C7 PRKCA RTN1 RHBDF2 CHI3L1 RGCC PPFIA4 VMO1 STAC DNAAF1 GSDME ISL2 CSF1 TRPV4 RGL4 TP53I11 SDK1 LST1 S100A10 SPINK8 TSPAN9 FCGR3A ZMYND15 SEMA4B SLC16A3 MTUS1 IFIT3 KIR2DL1 ICOS PPP1R17 CSGALNACT2 ACSL1 TRPC6 BATF3 SLC44A2 HNRNPLL RHOB NEFL NKAIN2 GPR35 CD28 SH2B2 VPS37C HCK NECTIN4 AFAP1L1 TMEM52B KRT7 MCOLN3 SLC46A2 IL4 ALOX15B UGCG RSPO2 PROKR2 KCNN2 RADX GIMAP8 CDHR1 LILRA1 CAMSAP2 CD1A CKAP4 CLC CEBPD HLA-DMB GNPDA1 PDGFB MYBPH TIMP4 EDN1 FFAR4 CYP4F3 TMEM38A DZIP1L CACNA2D3 FCN1 CLCN4 CCL26 ABCB4 CLCF1 BMERB1 FOXD1 ACVRL1 MOB3A WDFY3 GLDN MRAS DOCK9 IRF4 FFAR1 LGMN BEX5 PRKCD PFKFB3 GPR142 ULBP2 TNFAIP6 MPEG1 NECAB2 ATG2A EFNA5 APOL3 ITGAX KCTD7 FEZ1 TIMD4 TFF3 RXFP2 PAPSS2 SULT4A1 SASH1 TLR5 OSCAR GPBAR1 CCR5 PKM CEACAM4 S100A9 FBP1 VPS37D GJB2 CSGALNACT1 KCNK7 HLA-DRB5 SNCG CD177 MYF6 ABLIM3 THEMIS2 ASB2 ZBTB7A HNMT SCN4B PVALB SPINT1 NCF1 PKHD1L1 PPM1J PBX1 CXCL6 CHIT1 GAS7 ADAMTSL5 NXN LFNG DDIT4L LINGO2 GAD1 IL2RB ONECUT2 CXCL14 CSF3R CDC42EP1 B4GALNT3 PID1 DEFA4 LCN6 CRYBG2 BARX1 PITX1 CSTA C17orf107 PEA15 PADI4 USP2 IRF8 EOMES CLEC5A NOS1AP ANKRD22 TREML4 MEIS3 ITGAM H2BC26 CD5L LYPD2 CXCL3 CDH5 LRG1 GNA14 TSPO P2RY12 ANK1 SLC26A6 ADGRG3 RAB3IL1 LAMP5 SYT1 NLRC5 NRGN LYVE1 TXNDC2 SLAMF9 UNC93B1 RAB24 TMEM158 GNAZ NIBAN2 PLA2G2C HLA-G ARHGAP6 ZNF821 GIMAP1 LAMA4 KIF1B XIRP1 BRI3 STX1A IGLL5 TNFSF8 S1PR5 OGFR TADA2B CLEC9A HLA-DPA1 ADAM9 KMO GPR141 C3 LIMCH1 MKX SRXN1 CLEC4F FOLR2 OR52K2 CD300E AANAT PRTN3 SGMS2 GLTPD2 NLRP6 IFIT1 MT1M PNOC SPARCL1 FSTL3 TENM4 SMAP2 CSNK1A1L CDH23 PARD3B CSF3 MMP9 MME RNF149 OTUD1 CUEDC1 ABCC3 DUSP1 CFAP45 ELL ITGB3 CSF2RA CASP1 DEFB1 TAS2R40 CATSPER1 CARD16 BCL2A1 PYDC1 ADRA2B PADI2 LYNX1 STEAP4 TLR4 CD163L1 PKD2L1 RNF112 MYEOV REM2 HLX TWIST2 ALDH1A2 FCGR1A TINAGL1 SLC26A8 TMEM252 HEXB FGL2 ATP1A4 PLB1 PKLR SIGLEC5 AQP9 ACVR2A FCGR3B GCNT2 TMPRSS13 ADAM8 AFAP1 MAPK7 SIRPG VEGFA TBC1D8 TUBB1 ADAMTS2 SERINC2 TLX1 MTSS1 PPARG COTL1 ANXA3 DPYSL4 IQSEC2 CCL20 TCN1 PERP ANGPTL4 ANGPTL2 DYSF TMEM169 GNG12 AP1M2 LDB2 GABBR1 NLRC4 FAM171A1 DEFB124 LRP4 MAPK13 PLAG1 MSC RAB31 LAMP3 FPR3 MYOF TMEM150B NUP62CL MAN1C1 ADGRB3 CSTB TNFRSF9 CSF1R LY96 ZDHHC19 HLA-DQB2 GBP1 ISG20 SPATC1 DEFA6 PPP1R18 MEFV SEC14L5 PMM1 INHBB NT5DC4 C4BPB NBPF4 HVCN1 PCSK1N KIF19 NIPAL4 SYNE1 RFPL4AL1 CCL22 B4GALNT4 CCR1 SLC25A21 CEACAM6 SATB2 DAAM2 TOX2 GLT1D1 PCOLCE2 SERPINE2 CD68 SIRPA OXGR1 BLVRB CDKN1A ARHGAP31 ORM2 TKT CPPED1 CYTIP LDHD PRG3 PCGF2 PSAP RAI2 PDE2A COL22A1 MPDZ SDC4 ATP6V0D1 CD48 LPCAT1 ERO1A PI3 PLEKHN1 UPK3A HLA-DRB1 PROS1 EVI5 ACKR3 TLR2 CYSTM1 HRH1 KDM7A CALD1 HORMAD1 UPP1 FAM151B LCN8 WNT5B FABP4 LMTK2 MSRB1 WNT7A GP5 SYNGR3 ACHE ARAP1 CCDC68 SCGB3A2 PCDH12 RBM11 CLEC2L CCL18 RNF182 TNNT1 SPI1 PTPRJ KCNH7 H2AC25 RORA OTOF FPR2 KRT23 BTNL8 RBMS3 EML4 LRRC32 PHLDA2 GPX3 MAP3K6 BPI GOLGA7B STX11 IL6 DEFA3 HPSE ATOH8 SIRPB1 DNAJB5 MCU IER3 SHROOM1 TBC1D30 RGL1 RASSF2 KLRC1 OR6N1 CXCR5 MGP CAMK4 PLAAT1 SRGAP2 CLEC2A OVCH2 GPC3 PXN HPSE2 SIGLEC14 WIPI1 NOS3 UPB1 TSPEAR H2AB1 KCNG1 MMP25 PTPRO GPR183 FCER1G SLC2A14 ARHGAP20 MOCOS KIF1C TMEM63B XPNPEP2 KCNK10 ECE1 NEUROG3 LILRA5 CCR4 LGALS2 SCIMP MRC1 CABP5 PLEKHG3 SLC31A1 PLA2G7 TNFSF14 IGSF3 TIFAB TBC1D9 SDC2 SOWAHD CACNG8 RASGEF1B TRIM7 SEMA6B CABP4 RAB11FIP5 SAMD4A BEND7 RRAD HCRTR1 WASF3 CD163 DEDD2 SNTB2 MET IER5 MCEMP1 MAP3K8 EMCN RHOG FGD5 SERPINA1 IL32 PGLYRP1 ART3 ACOX2 PLN HLA-DPB1 TNFSF12-TNFSF13 MAP3K7CL CFP IGSF6 RARA CEMIP2 PHACTR3 EXT1 CTSS CYP46A1 GREM1 IPCEF1 EGR2 FCER2 SPSB1 IFI27 PGM5 ITGA2B SLC9A9 HPR CTSH SLC2A6 CPT1C PRDM5 KNDC1 GPR42 HMSD CEBPB NPBWR1 MAML2 CHST2 FCGR2A PLD2 TRHDE PLBD1 RAB29 SCARA5 AGTRAP STX3 BCL6B CHST7 CRHBP HPD IL18RAP LY86 CCR3 GCHFR TREM1 LPAR6 CES1 DYNLT4 RASL11A PLPP4 EPX ITIH1 ETV7 M1AP PLIN4 KCNJ15 CACNA1H KCNK13 RBP4 PIK3R5 DOK6 PRL PTGER2 CD83 CDC42EP2 ACTB CD1B NFIA KALRN SLITRK6 APOBR PPL GNG8 IL4R PIM3 MYCL GNAO1 MAFB ARHGAP8 CACNA1I IFITM1 IER5L S100A11 CES4A ZNF366 ARL14EPL HTRA4 PLXNA4 BATF2 GPR65 TMEM63C NUMB C4BPA ELOVL3 C1QB CDHR2 PLPP3 TLDC2 CCL4L1 NHS OPLAH MAOB TRPM6 RET ULBP1 MS4A14 NELL2 IQSEC1 OR6K3 FMNL2 PPP1R14C TULP2 E2F2 SLC24A4 SLA CELSR2 P2RY2 LRCH2 CEP15 GPR84 MT1E FZD8 CD209 MPZL3 SMPDL3A RGS10 AREG FN1 MMP10 OTOA CX3CR1 CRISP3 FFAR3 MLXIPL NOVA1 IGFBP3 MYL4 P2RY6 CLEC4A GBP2 NCKAP1 ORM1 LGALS3 ADA2 ARHGEF11 CRACDL SIDT2 TAGLN PXDC1 RAB11FIP4 GPR160 SLC1A3 IBSP CXCL8 VCAM1 ADAP1 PRKACA TMEM108 GDF10 STC1 DNASE1L3 GPR132 NLRP3 SRGAP1 RASGRP4 NUAK2 HSPA6 LILRB4 EPB41L3 LILRA6 SCML1 NUDT11 PFKFB2 MGAT1 ATOSB PTK2 TCIRG1 PAQR5 ARNT2 DTX1 HES4 SRGN OR9A4 SRGAP2B CXCL9 ANKRD18A CRISPLD2 KIRREL1 ADGRL2 FGFR2 NOTCH4 SRD5A1 ALOX5AP ECHDC3 PLSCR1 BICDL1 NOTCH2 CXCR2 MB21D2 FZD9 HERPUD1 GRN CCL2 CLEC12A RUMY1 INKA2 UNC5A CRISP2 RASSF4 IL4I1 PLA2G4C OLFM1 PRG2 GYG1 SEC14L4 GPRIN1 TMEM132A COL1A1 MCF2 BEX1 STOM NLRP12 GABARAP CD200R1 TBC1D2 GNG2 HEG1 FJX1 SLC22A31 GLRX KIF21B PPM1M CD1D SEC14L2 FTL S100A4 RCN3 ESM1 SQOR TIGAR ARFGEF3 TSPAN16 ADORA2A TNFRSF13C IL21R PNPLA3 RBP7 FCRL1 DRGX RBM47 CT45A10 SERPINB9 SDC3 CLEC1B PLOD2 DKK2 SLC22A1 FBXL5 RAB43 RUBCNL SLC2A3 BCL2L14 APP PLEKHO2 LCN2 SLC18B1 KCP WARS1 NBPF6 MTF1 SRC OLR1 GLI3 NLRP1 TNFSF12 IFITM2 TMEM120A TRIB1 CDKN2B CD55 CCDC170 FKBP15 MTMR11 FBXO27 ABCA13 NME8 NR5A2 DNAJC5 TNFRSF10C FCAR SIGLEC7 TPD52L1 CPAMD8 CD180 ANTXRL KLHL30 PSRC1 TNFRSF1B BLVRA CPNE4 ANOS1 C1QC GIPC2 PPARD CYB5R2 C6orf141 PCSK5 FYB1 TICAM2 COXFA4L3 CNR1 SLCO4C1 NAGS LPL DAGLA EGR4 TPO S1PR3 MSLN PELI3 KCNH3 CHST8 ACSS3 NFKBIA TUBA4A COL4A1 HJURP SERPINB2 BCL6 CD5 CD274 ZBTB7B EPSTI1 KLF4 HFE GIMAP7 SLC4A3 GPR20 TRNP1 UBTD1 PILRA VSIR SCIN AIM2 TLR7 OSGIN1 KCTD12 PEG10 DOC2B ARC FHL2 CD1C FCGBP PLCL1 MANSC1 AKAP12 DEFA1 POU2F2 HSPB6 ITGB2 ANKRD55 HTATIP2 ADGRE3 GASK1B NGEF PEAR1 TRPM4 CTSL EHD1 NAMPT DENND2C XCR1 ALDH2 SIPA1L2 DACT3 PLAT ASTL SLC11A1 PPP1R1B CDC42EP3 CH25H ACP5 NADK SIGLEC11 RIN1 AFDN REEP5 ARPC1B BMP2 RGS19 HTR7 KIR3DL1 GJB6 MEDAG IL13RA1 CYP4F22 SIRPB2 NFKBID DOK3 AP1S2 TNNI2 CPS1 LY6G6F MS4A4A B3GNT7 BGN HAVCR2 VCAN MERTK MNDA LILRB5 EBI3 AOC2 DNAJC5B PTTG2 ROBO1 MYBPC3 PSTPIP1 GRK5 EPHB2 ACKR1 ELAPOR1 MVP C5AR1 PPFIBP2 GZMB OR52K1 HLA-DQB1 VIP RASSF3 APLN OR2B11 SLC35E4 DEFA1B C9orf72 UBXN10 IL27 HS3ST5 SLC31A2 SH3BP5 MYO10 CLEC6A GGTLC3 RIN2 IRAG1 GNGT2 KLK1 SLIT1 MAP3K3 SECTM1 NFKB2 IFITM10 ST6GALNAC2 TGM2 DOK2 PRSS33 PLCB4 FGR HLA-DQA1 GRHL1 HIF1A C2 MCOLN1 JUNB RAB19 SEMA4A CCR2 CD302 ARHGAP26 FMN1 RRAS GLIPR2 HLA-E EPS8 ASGR2 VIPR1 NINJ1 PRDM1 TENT5B HCAR2 LOXL3 MARCKS USP3 FAM3B SLC15A3 CCR7 SOWAHC SCUBE1 VOPP1 CD40LG APBB1 CHST1 CCND1 RRM2 COL17A1 SUSD3 CD200R1L HS3ST4 LRRC4 PTPRK SLC6A12 XCL2 CPEB4 KLF5 GEM CD207 HCAR3 TICAM1 NAIP SPHK1 ENPEP TLR1 SPTBN5 CDA AP5B1 HES1 KLF9 A2M IVNS1ABP IFNGR2 HIF3A SGK1 OGFRL1 NTS HBEGF CHDH PF4 METRNL SPP1 KLF11 VSTM1 TARM1 FGD4 SLC12A8 SOD2 CPVL FPR1 DLGAP3 LOXHD1 ZNF560 PLD3 H2AJ COPZ2 COL1A2 MGAM GPR4 HAMP ADAMTS4 FFAR2 SLC43A2 PTAFR NID1 PDE6H CCM2L GADD45B GCM1 IL31RA ZDHHC7 NALF2 KIAA0319 CECR2 THBS4 DMWD SERPINB10 TMEM45B PCLO SPX KRTAP10-2 TFEB PRKG1 KLF2 GPR25 RUNX1T1 CFI SHTN1 CCL4 UGT8 MBD2 NPC2 SIGLEC1 ZC3H12A ALPL ARAP3 ARL4C FCGR2B TRPS1 UBE2D1 CD24 CCL3L3 CORO1A RNF175 CMTM5 GPSM3 LYPD3 EVI2A SETD7 OSR2 SLC37A3 PF4V1 SAT1 PTGIR TBC1D12 CAMK2D TMEM40 IFIT2 BAG3 MS4A6E CD300C CNIH4 TMT1B GZMA CTSZ ARHGEF10L CAST TLCD4 S100A8 CD300LD RFPL4A VGF RORC RUFY4 ARSG IGF2 TNF TMEM154 CCL24 PLIN2 LY6G6D TSKS TNFSF10 MKI67 SCGB1A1 CCL7 BTNL3 RETN SCPEP1 PELI1 KLHDC8A EPHB3 FIGN NCF2 PKIB PFKFB4 SULT1B1 C1orf162 SORT1 GJA4 OASL VNN2 OTULINL CYP27A1 PPBP FAM20C TRIM72 LPIN3 AGFG1 HMOX1 KBTBD12 CTSB CD300A ECSCR SH3BP2 ITGA1 TDRD6 EPN2 UBXN11 CXCL1 MYO1F MYD88 SSTR3 CEACAM8 CMKLR1 VDR GAA TREML1 ENTPD2 MAB21L1 MINK1 LILRB2 ROR2 NKG7 GM2A GP9 SLC34A1 PXT1 WLS ENHO AXIN2 GPAT2 ADGRD1 VSIG4 CPE PENK CTTNBP2 PRUNE2 THBD CLEC17A FAM20A RPGRIP1 CPNE3 PADI6 HELZ2 CD14 DMPK XKR8 CORO2A HECW2 CRIP3 PTPRN2 FHIP1A TIGIT NKAPL SLPI SGTB NCEH1 MAST3 SIGLEC10 ARRB2 PDLIM4 CR1 CLPSL2 ANG EFHD2 IL6ST SLCO2B1 RASD2 KCNQ1 PTGES SLAMF7 ACOD1 GALM PSORS1C2 IL1R1 RHOU CLDN5 SDCBP RXRA IL1B LYZ NACC2 TNIP3 MAG LRRK2 VIT MCOLN2 RAPH1 SLC6A6 FLVCR2 BST1 TDRP GPR82 PHOSPHO1 RPH3A CD300LF GPER1 NXPH3 NMUR1 CYBB SYNE2 F5 KCNE1 OSBPL11 KDR VEPH1 OSTF1 DUSP6 STARD8 RNF144B CMTM2 TMEM119 C11orf96 TSPAN15 ALPK3 B4GALT5 MS4A6A OSBPL6 PLA1A KIR3DL2 ADORA1 MT1H KRT86 GCA MESP2 VSIG2 ITGAD KLHL2 SYT17 RNF152 ID4 RLN3 P2RY13 NEDD9 PLXNC1 SMAD7 APOBEC3B CLIP3 IGF2BP1 COL8A2 RELT EPHA4 VNN1 CXCL16 PLIN5 ANXA5 DTX4 SUSD4 DEF8 SMIM22 EDNRB LIPM CTLA4 MMP17 BCL2L11 RAB39A TFPI2 COL26A1 GRINA NXPH4 IL10 HK3 MS4A7 THEM5 PTK6 CADM1 SLC45A4 GUCY2C FGF9 DLEU7 HLA-C IL1R2 TCF7L2 NOD2 MMP27 LACTB MYO1C CAVIN3 PLEC SLC37A2 BMP8B EXPH5 FAM241B RHBDL3 BCL2L15 ST18 ABI3 CFB HLA-DRA STXBP2 CDC50B ASGR1 PMP22 OAS1 SPRED1 FTH1 KCNJ2 CD93 MAB21L3 IL15 ASAP1 ISLR ADAM19 FAM178B CD4 CR1L OLAH KCNMB1 RASSF5 IGFN1 EBF1 S100P LY6K COL15A1 HEY1 CTSD SLC16A6 NEBL ARHGAP24 ALDH3B1 LILRB3 ATP1B2 RGL3 NPFFR1 FLT4 LAMB3 CLEC1A KCNS1 LRP6 RIPK4 SPESP1 TMEM170B KCNC3 DMRTC2 DOCK10 THY1 ZNF385A CEACAM1 PPEF1 CD86 UPK1B RNASE6 CATIP GSTT2B CLEC7A C1orf226 SLC49A4 CIMAP1B OAS3 IFI44L S100A6 ABHD5 RNASE4 LBP
